Paper: PMC5929412
Source: Rummagene, which extracts columns of genes from supplementary tables. Genes are given as human symbols even where the study used another organism, and not in the table's order.

Column: oncotarget-09-19613.nxml--Antibody
Caption: The histological distribution of the concurrent indolent component was: 5 FL grade **1**  Immunohistochemical data on ssDLBCL by type of underlying indolent lymphoma histologyCD10MUM-1BCL2BCL6MYCGCB (Hans et al.)Non-GCB (Hans et al.)Ki67 (median +/- SD)
Genes (5): BCL2, BCL6, MME, MYC, PWWP3A
